Source: Rummagene, which extracts columns of genes from supplementary tables. Genes are given as human symbols even where the study used another organism, and not in the table's order.

Genes (7): BLM BRIP1 DDX11 ERCC2 ERCC3 RECQL4 WRN
Column: v1.xml-Table_1-Helicase

Paper: PMC3640642
